Gene lists read by software from the paper's tables and supplementary files (Rummagene). Names were converted to human gene symbols, whatever the organism studied; row order is not kept.

Genes (167): EMD, SLC22A3, CCER1, SYPL1, LMO1, SIPA1L2, NCOR2, CPEB1, ZBTB7C, SAMD11, SPAG7, P2RX7, ARX, VSTM1, NSG1, SMOX, STK32B, CTBP1, PSCA, NEDD9, GBP5, NPTX2, ANXA2R, HLA-E, FAM20C, GDF7, ICOSLG, GRIN2D, PUS1, SALL3, ADAP1, PACRG, DEFB136, CCDC3, PRR18, MYO1D, FUT7, BCOR, TEF, MMP17, AGRN, CDC20, MMAB, USP27X, RFXANK, SPPL2B, PTPRE, DCAF12L2, ACAA2, LAMA5, BLOC1S4, SPEGNB, CXCL13, OTULINL, C1QTNF12, ADAMTS7, IRX2, CCND2, ZBP1, KIF13A, RAB40B, STK32C, ADAMTS6, NUDT14, SHANK2, PRKCZ, JAG2, CHID1, MIF4GD, PIWIL1, H1-7, OSBPL5, HTR1E, KDM4B, FREM2, PPP1R3F, CRYAA, NKAIN2, THAP4, NEU4, PTGER1, MOB2, F3, SNRPN, PLEC, MAFK, TAF1B, ABLIM2, FAM50A, SMIM22, PCDHGA1, TFR2, MCF2L, DHX34, PLEKHG3, CDC7, PM20D1, GPC1, FRG2C, ACP3, CCT8L2, MAP1B, TFAP2C, ANKLE2, HOXA4, DIP2A, HTR2C, GFI1, FOXJ1, PCDHB2, HELZ2, ZFYVE21, HAP1, CRELD2, MSANTD1, NECTIN1, OLFM3, C14orf180, MZF1, TBC1D14, BCAR1, OBSL1, CCNK, UMODL1, CCDC177, DEFA4, SNURF, TRMT44, ADRA2C, AR, DPYSL4, QDPR, SMS, SAMM50, CD34, LRRC10, GPR78, SELENOO, OR4C12, PRIMA1, DCHS2, MRGPRE, FGF13, BECN2, PDE9A, SMAD6, ZFP57, RPL39, VAV3, USP40, VGLL4, NR2E3, EPHB1, KHDRBS3, ATIC, DLX5, ASIC2, FOXP1, RIMBP2, FBXW5, KIF26A, ATAD3C, FOXC1, FAAP20, CWH43, OTOF, ALG12
Column: CPT-118-1463-s002.xlsx-Table_S2-Supplemental_Table_S2_Seed_Genes

Genes (18): SLC10A2, SLCO1A2, TMLHE, GLYAT, MBL2, SPCS1, SLCO1B3, ENPP2, GLYATL2, ABCC3, SLCO4A1, FABP6, NR1H4, SLCO1B1, SLC10A1, ABCB11, GLYATL1, GLYATL3
Column: CPT-118-1463-s002.xlsx-Table_S2-Unnamed_1

Genes (344): ZNF124, MFSD11, APOBEC3A, GPI, MTX3, C2orf15, VPS33A, ENTPD4, ZNF43, RBBP5, EEF2K, MOB4, HAUS2, PTPN2, SPRED1, SPC25, ZNF329, SLC35A3, COMMD2, GCNT4, GPR83, SLC44A4, TERF1, NDUFC2, CLSPN, SHPK, JOSD1, TRIP13, LPIN1, GTF2H3, SYDE2, SMPD3, ZNF766, YES1, PLEKHM3, NAA16, CHEK1, ZNF331, HYLS1, BMP8A, NUAK2, PABIR3, CHP1, ECT2, FZD3, SWSAP1, LYRM4, BPNT1, EIF3I, GRM6, SFXN1, QPCTL, BCKDHB, MTPAP, TBC1D32, CYP51A1, NAIF1, IDNK, ELMOD1, OSMR, SFR1, PLS3, SERPINB9, ZNF549, UGT2B15, PIGX, SLC2A4, PRR23A, TBCCD1, DCAF16, RAD1, C1orf174, ANAPC16, DUXA, PDSS2, SLC31A1, CTSV, TSPAN31, TUBGCP4, JAKMIP2, PDE11A, CORO2A, USP54, QPRT, DNAJC24, SMIM14, CENPH, BNIPL, SFTPB, RBMS2, ZNF486, PTK6, IVD, FCF1, CXADR, WDR45, SS18, NME6, EFR3B, SHISA2, ZNF2, PSTPIP2, AP3M1, PEX5L, MELK, IDO1, RABL3, FTO, MOG, LRRC58, PLEKHA5, RAB27A, CEBPZOS, PKP2, ARHGAP11A, PIPOX, MRPL57, CD82, SLC26A4, GLTP, FOXRED2, CRTAM, HYCC2, C1orf210, RUNDC1, RIPPLY3, PKIB, PRR11, GGPS1, ATXN3, CBX5, ZYG11B, LLGL1, NANOG, NABP2, ATP1A2, RBM48, EID2B, TMEM14B, PGAM5, METTL2B, ZNF709, SLC26A5, SLC9A7, PDE6B, METTL2A, RAB2B, OSBPL2, UGT2A1, GSDMA, ZFP64, SMYD4, GTPBP10, OLAH, WDR27, PYGO1, HSD17B7, GPR37L1, CCDC30, HAUS3, LMOD3, RNF125, CSF2RA, ZNF566, YPEL1, ZNF490, OGDH, CENPN, AASS, RIMKLA, SLC35E3, ZNF704, AICDA, FOXJ3, CD3G, ZNF264, PTGR2, DUSP19, FUT6, ABHD15, SIM2, FBXL20, PHACTR4, PGM2L1, HOMEZ, GOLGA2, UGT8, PHAX, CAMK1D, TRPM6, TAF8, DNAJC22, DCAF10, SPATS2, IFT38, PROM2, PLEKHG4B, CEP19, PER2, TSPYL1, STYX, MRPL10, C12orf43, ICA1L, PPFIBP1, ZNF234, KDSR, SLC48A1, CTCFL, CDKAL1, LRTOMT, C15orf40, XKR5, KCNJ11, RPGR, METTL8, ZNF738, COX18, AIFM1, CPM, RPL7L1, PNPLA3, ZNF286A, ALG1, GTF2E1, RNF41, TOP6BL, ZNF491, METTL16, BBIP1, MLANA, INIP, NDST3, PIGR, NANOGNB, SERHL2, PRELID2, PAFAH2, NOL9, XKR9, BMP3, KCNK3, AP4E1, SLC6A14, ZNF526, ZNF761, UGGT1, CNTN4, ADAT1, CCDC90B, TEDDM1, IDS, LIPT1, FRRS1, DIS3, GNPNAT1, MPPE1, SLC25A32, SIX4, HTR1D, MAK, UBE2D4, KCMF1, RPH3AL, ORC6, PPID, MISO1, C1RL, CCDC120, GNB4, OTUD6A, KANTR, TRIM45, FFAR2, ELP4, PKNOX1, CACNG8, MECR, FBXO45, DNAL1, OPA3, ZNF785, DENR, RHD, TMEM120B, L2HGDH, PPEF2, ZSCAN2, POU5F1, TMEM41A, APOL1, SHROOM1, DMBX1, PPM1K, ZMAT1, XIAP, WDR55, SOWAHC, GMEB1, SPRYD7, GLB1L, ZNF714, FUT2, A2ML1, UTP23, VSX1, MCTS1, DBR1, CXorf38, UBIAD1, HERC4, LRAT, ZNF681, HAVCR2, SNIP1, LIN28A, TVP23A, EREG, DPY19L4, GTF2H2C, ZNRF3, GAL3ST4, FAT3, RBM7, SYAP1, NQO1, ABHD11, NWD1, NMNAT1, PGAP1, MRO, FHAD1, RBM43, APOBEC3D, ZNF3, RBL1, TGFBR3, TNFRSF9, BIVM, ZKSCAN3, DDX51, ANKRD45, FAM177A1, NLRP12
Column: CPT-118-1463-s002.xlsx-Table_S2-Unnamed_2

Genes (271): WLS, IL6, HLA-C, EGLN3, CYP19A1, ZBTB40, TEX47, IGF1, HSPA1L, TCF7, TNFRSF1B, GPR161, HSPA4L, SLC19A2, LTC4S, CD247, CTR9, ADRB3, VNN1, GHRHR, KL, NPPA, ICAM1, SFRP1, COMT, ILDR2, TCIRG1, FAM135B, TBX19, ALDH9A1, CREG1, HK2, ADD1, RAPGEF2, LIPC, FGB, SMIM21, THSD4, UCK2, ADAMTS18, BLZF1, NR5A2, CA2, TMEM132B, LRP4, CETP, SLC26A2, UMOD, ADCY10, MPC2, CNOT6, APOC3, CCR3, APOA4, MTHFR, IL4R, DOK6, TNFRSF11A, PTH, RUNX2, FGF2, CLINT1, KIFAP3, NOG, IL10, TNFSF11, SELP, SCGB1A1, NOS3, STAT1, CD14, TLR4, TGFB2, SPARC, NME7, SCYL3, USO1, COL24A1, ADRB2, CYP1A1, GPA33, RAP1A, NR3C1, BMP4, SELE, TRPV4, P2RX7, F2, CA8, HLA-B, HLA-DQA1, CRIPTO, LRP6, AGT, ALDH7A1, CRTAP, NRG1, MMP3, ALPL, DBP, FLT3, AKAP7, POU2F1, HLA-DRB1, LPA, AAGAB, TADA1, DMD, LDLR, OR4D10, ACE, PCDH18, CSF2, BMP2, UGT1A1, CCR2, CTSK, IL1A, SPP2, CYP3A7, PTH1R, LPL, CALCA, ITGA2, TNF, SHBG, VGLL3, FAM78B, TPD52, LCT, HLA-A, SERPINE1, CLCN7, CNTNAP2, NR1I2, CXCL12, THBD, SNAP25, DCAF6, VCAM1, PON2, SOST, RERE, PRDM2, F7, COL1A1, VKORC1, CDC73, CSNK1D, IL2, SLCO1C1, F5, CYP3A4, OSBPL1A, VDR, TIPRL, ESR1, VEGFA, PTHLH, IL9, CCL11, COL1A2, ITGB3, MS4A2, PLXNA2, SCG2, CYP1B1, SFT2D2, GAD1, KLHL25, BPNT2, ARHGEF3, LMX1A, ISG15, PGR, RCSD1, DRD3, APOE, CD38, RXRG, LRP1B, MGST3, PON1, PPP2R2B, PLCL1, TNFRSF1A, XCL1, CFTR, CCDC148, CAND1, UGT2B17, TUT7, ATP1B1, GNB3, GHSR, IL4, WIF1, FBXO5, FDPS, SLIT3, APOB, DPT, PTH2R, SOX6, HSPA1B, C3, VPS13B, PIBF1, HLA-DQB1, CNR2, MAPRE2, CALCR, NOD2, PLEKHG1, SELL, ZNF239, IL1B, SPTBN1, CCR5, PPARG, PBX1, CA10, LRP5, FRZB, CTLA4, AHSG, CCDC27, IL5RA, ATXN7L3B, CNR1, GHR, PLOD1, LRRC52, GHRH, IL1RN, SCNN1A, FLNB, DCD, TNFRSF11B, BGLAP, SLC22A11, CHM, IL13, POGK, PLAU, MARK3, KCNH5, B3GALT2, THSD7A, LEPR, CASR, MPZL1, ESR2, AR, GC, TBC1D8, SSU72, CLEC2D, NOS2, C5, LTA, PDIA6, TGFB1, AGTR1, FMR1, MAEL, WNT10B, ACP1, CYP17A1, HS3ST1, TGFBR3
Column: CPT-118-1463-s002.xlsx-Table_S2-Unnamed_4

Genes (12): SOST, HSD17B1, IL3RA, DKK1, CTSK, PTH1R, CALCR, PTH2R, BRF1, TNFSF11, PTK2B, CNR2
Column: CPT-118-1463-s002.xlsx-Table_S2-Unnamed_5

Genes (76): PDHX, CD4, MEF2C, RBM19, KIF15, DRAM1, JADE1, TNFSF11, IBSP, ZBTB40, CD44, SLC35A1, FOXL1, SOX4, PTPN14, BCL2, MAFB, TTN, FJX1, HSPA12A, RBMS3, ZNF621, RIN2, SOX6, PTH2R, TNFRSF11B, SOST, SHISA9, DNAH11, TGFBR3, RGS6, CTNNB1, CEP135, TTC21B, CNTNAP2, EN1, GADD45A, GNPTAB, ESR1, ERCC4, PPM1G, PGRMC2, WNT16, SPON1, GALNT3, NRG1, PTCH1, PIK3R1, DHODH, WNT4, SCHIP1, TNFRSF11A, LDLRAD4, SERBP1, LGR4, IGSF11, FAM3C, NRXN3, NRBP1, TBX5, PRPF38B, SIPA1L1, RSPO3, ADAMTS18, COL1A2, RAPH1, CTNNBL1, FGF14, CRIM1, CCDC170, ATP5F1A, COL18A1, MAP3K7, TGFB2, ROR2, ENC1
Column: CPT-118-1463-s002.xlsx-Table_S2-Unnamed_6

Genes (13): SLC17A2, NHERF1, COL1A1, SLC34A1, PLS3, WNT1, CALCR, COL1A2, UGT2B17, VDR, LRP5, PDLIM4, NAT2
Column: CPT-118-1463-s002.xlsx-Table_S2-Unnamed_7

Genes (10): VDR, TNFRSF11B, UGT1A1, COL1A1, A4GALT, PKLR, ESR2, TNFSF11, DKK1, FDPS
Column: CPT-118-1463-s002.xlsx-Table_S2-Unnamed_8

Genes (73): BUD31, ABHD16A, ABCG2, ALDH2, ABCA1, AAAS, ACSM3, ADCY3, ACTR1A, ABCD1, ALOX12, AHCTF1, AHR, CRX, ADCY1, AKT1, FPGT, ADORA3, ADAMTS6, ACTB, ACTA1, AAK1, ABCB6, ALX1, ABAT, ACP6, ABI1, ARNT, ABCC4, ACTR10, ADAMTS14, ABCB1, ANKRD9, ACP2, AJUBA, ARHGAP30, ATP1A1, AP2M1, ADRA2C, AOC3, ADCY10, AGRN, ANKLE2, DHCR7, ADAM15, ABCC3, ACSS3, CDK5, AMPD1, ABTB2, ABCC2, AQR, C5, ACTN2, AR, A4GALT, ACOT7, A1CF, ADORA1, ADIPOQ, ADORA2A, ADRA2A, ARHGEF2, ARID1A, ACSBG1, ABO, AASS, AACS, ABCC1, ACSS2, APP, AAGAB, ACVR1
Column: CPT-118-1463-s002.xlsx-Table_S3-Unnamed_1

Genes (105): ADORA1, ADORA3, ACTB, ACHE, CDK5R1, ADORA2B, ABCC3, ACSM3, ABO, ARPC1B, ACTA2, ABL1, ABLIM2, ASB9, ANK1, ABCC2, ARSB, ADAM15, CASC3, ALOX15, ADRB2, ARHGAP11A, ANAPC5, ACVR2A, ARHGDIA, ABAT, ALDH6A1, AGT, ACAA2, ARMCX6, ATP1B1, ADCY2, APP, ASH2L, CCZ1B, ATP7B, ADCY7, ADPGK, ABL2, AGTRAP, CASQ2, AP2S1, ADRA2A, CYP19A1, ACOT2, AURKA, ARF3, ATF3, AR, AP3M1, ACTG1, APOA1, AHCY, AP1B1, ADAMTS2, ARPC5, ALAD, CBFA2T2, APOO, BRF1, ABHD11, ABCC4, ANAPC15, AHCYL2, ABCC6, ADK, ACP6, AICDA, AMPD1, AHR, ACLY, AMPD2, ADORA2A, ATP1A2, AJUBA, BCL6, ACAP3, CCNK, ALAS2, ACTR1A, ATP12A, ACTN1, ADAMTS4, ACAA1, ACTN2, ADAP1, AGO2, ALPL, ESRRA, ADRA1B, ACSBG1, AGAP2, AKT1, ADCY3, FCSK, CUX1, BIRC2, AHI1, AKAP9, ACTA1, ACVR1C, ACOT7, ABCG2, ABCC1, ABCB6
Column: CPT-118-1463-s002.xlsx-Table_S3-Unnamed_2

Genes (118): CBFA2T3, AGTRAP, ABCC3, ACP1, ADAP1, ACVR1, EGF, CNTN4, AOC3, APOOL, AJUBA, ABCD1, ADORA2B, ALOX15B, AHCY, CDK5R1, APBB2, AMD1, ACSBG1, ADM, ACAN, ACVR2A, ATF1, ACVRL1, ALX1, ATF4, ABHD11, ADIPOQ, AR, BIRC3, ATP1A3, AICDA, ACAA2, AKR7A2, AMPD3, AHR, ATF3, ANO6, ACTB, HELZ2, ACP2, E2F1, APH1A, ALOX15, ACSS3, ADCY3, ALOX5, ADD1, BMP2, ADORA2A, CRMP1, ABL1, ACTN2, CAND1, AVP, ALDH1A3, ADORA3, AKT1, ARF1, ACSL6, CALD1, ARHGAP28, AMPD2, ADRA2A, CASP3, AKAP7, FUT1, BICD2, ACE, ACO2, AQP1, ASIC2, ABCG1, ANAPC16, APOL1, ATF2, ANK1, ABCG2, ADAM15, CCNT2, ACOT7, ADORA1, ARRB1, ABO, ALPP, ACTR3, BCOR, BCR, ARSL, AMPD1, ATP6V0E1, BUD31, ACP6, BRF2, ATM, ARPC4, AP1G1, CUX1, ABI1, ARNT, ACP3, APOA1, CD55, ARHGEF10, CDK2, APP, AURKAIP1, ADRA2C, CCAR1, ANKLE2, ABCC4, ANK3, ACSM3, BAMBI, CHM, ADAMTS14, ACYP1, AGRN
Column: CPT-118-1463-s002.xlsx-Table_S3-Unnamed_3

Genes (121): AKT1, ATP1A4, CDC42, AHR, DBNL, DENND2A, ACVR1, ACSBG2, BRK1, ATF3, AGT, APBB1, ADAMTS4, ADCY5, CCNT1, ADORA3, ACTA1, DPYSL3, ATM, ATP2B2, ANAPC15, ESR2, ABCG2, ATF2, EPOR, AQP3, AGTRAP, ACSS3, AP2S1, AKR7A2, AQP10, ANGPTL1, BCL2L1, CALM1, ACTBL2, AR, ADAM15, AP1M1, CDC37, ANK3, AIFM1, CEBPD, AMPD3, ADORA1, ARPC1B, ACOT8, ATP1A1, ACVR1C, ADAMTS6, ARPC5, ACACB, BTK, AKR1C3, AGO2, ADORA2A, AP1B1, ADAMTS2, AHCTF1, FUT2, CDC5L, CDC73, CEBPA, BMP2, CDKN1A, ACTB, ALOX5, ARHGEF2, ADD2, CDC14C, IL10, EGF, AXIN1, CDK1, ACADM, AURKB, AKAP9, ALDH7A1, ADAMTS7, ARHGAP6, CASP3, CD40LG, ALPP, HSD17B7, ACVR2B, ACOT7, AGBL3, CCAR1, ADCY4, CBL, ASS1, ACAA1, CASQ1, ARHGEF10L, ACVRL1, ARNT, ANAPC5, ALDH2, ACE, APP, ADA, CISH, AGPAT1, ADRA2C, BPTF, ARL6IP5, ATR, ACP6, C1orf116, ACTG1, APBB3, AOC3, ATP9A, ALOX5AP, CRMP1, ACSBG1, ADRA2A, CACNA2D2, VRK1, ABCG8, ARL2, CRK
Column: CPT-118-1463-s002.xlsx-Table_S3-Unnamed_4

Genes (124): AP1M1, ATM, FUT3, AHI1, CNR1, BCL2, AKR1C1, AMPD1, ADRB2, COX10, ANGPTL1, ARPC5, AGBL5, ALOX5AP, ACP6, ACTA2, CALD1, CUX1, ANTXR2, ANAPC5, ATP12A, ARHGEF1, B4GALT3, ACAA2, ACVR2A, AR, ASB1, CDC25A, FJX1, CAV1, AKR7A2, ARPC4, ARHGEF11, CREB3L2, AKT1, ACSBG1, ELK4, ADAMTSL2, AOC3, CHCHD1, CDK1, COMMD1, CHM, AIFM1, ADORA1, ALG10, ARL2, C2orf15, APP, ACOT7, ARL6, ASIC1, ASS1, ALPL, DLG2, BLZF1, ADSS2, BTRC, ETS2, ATP1B1, ANKRD9, ARID5B, BANF1, BAX, CASP3, AP1M2, ACTC1, AMER1, DPYSL4, AURKB, CCNT2, FGF2, ATP7B, ADAMTS3, AHCY, AGT, AGRN, ACSS3, ABO, ADRA2A, ACTBL2, CLDN3, AP2A1, CALM3, ACSS2, DENND2C, CD2BP2, CASZ1, ADD3, ACSL6, BMAL1, ATP1A1, B3GALNT1, CAPZA2, CDKN1A, ATF3, ADAMTS7, DBP, ADCY6, C1orf167, ADORA2B, ACTG1, ARL2BP, CSF2, CA12, ADORA2A, CELF3, ARF1, ACP3, CLU, BTK, CRKL, ACTN1, AHR, ATP1A4, CHERP, ACAT1, APH1A, ACTN2, ARHGEF2, ARNT, EGR1, LHB, BAG1
Column: CPT-118-1463-s002.xlsx-Table_S3-Unnamed_5

Genes (127): AGXT, ATM, AKR7A2, CGN, DPYSL3, CDK2, COMMD2, CNR2, ATF2, B3GALT4, ARHGEF18, CREB5, ARNT, ALG1, CPSF1, ELF2, ATP1B4, LTAP1, CDC73, ATP1A3, ACYP1, BIN1, AXIN1, ASB2, CD4, ARPC5, AKR1C1, ATP2A3, ADCY9, FUT6, BAG2, AKT1, EGR2, DNM3, ARHGEF2, CSNK1D, ARF3, APOB, ADORA1, ALG10, HPGD, ALG12, EGF, APP, ARHGEF19, BAMBI, ATP7A, ARL2BP, ADRA2A, CDH2, BCR, ATP1B1, ARL6IP5, AGT, ALDH1A3, AOX1, DENND2D, ALX1, ALDH3A2, BBIP1, ATF3, ARID1A, CD14, CASP3, ATP12A, CSNK2A1, CREB1, ATP1B3, APOA1, ACY3, CDC5L, ALDOA, CHML, ACAT1, AP1S1, ACOX3, AP1M2, CUX1, CAPZB, DAP3, AGRN, AHR, FOXC1, AGPAT1, ACO2, ACSM3, CD19, AR, CADM1, CLDN4, ETV3, CA2, ADORA2A, FYN, BBC3, ACTB, BET1, DPYSL5, ACP6, ATP7B, BCAR1, ATXN3, ATP1A4, ACSBG1, ACSM2A, ANGPTL1, CEBPB, DPF3, APH1A, ALDH2, ACTG1, ACVRL1, ARID5B, CD55, ACACB, AP2S1, AURKB, CBL, ATP2B2, BMP2, ADH4, CHERP, ADORA2B, ARRB1, CXCL12, ATP11A, DLG3
Column: CPT-118-1463-s002.xlsx-Table_S3-Unnamed_6

Genes (133): ATP1B1, ALAD, AHR, BCR, AK5, CTNNBL1, ARPC5, ARAP1, BANF1, AP2A1, CDK9, ADH6, BAG3, ACSM2A, BCL2, ADORA2A, CXCL8, CCL22, BLK, ACSM3, CDKN1A, ATP1A4, DPF3, ACP5, BARD1, ARPC4, CREBBP, ARF4, AP1S2, CHTOP, ACADM, CRTC2, BMP2, BTRC, ARHGEF3, ATP2B2, ATF2, ALX1, CCDC30, APOF, APOBEC3A, AP2M1, BBS1, AMD1, APOA1, CBFB, AKR1C4, ALDH3B2, GATA1, CA1, ATP7B, FUCA1, IL1B, EGR3, ALG12, ANGPTL1, CUX1, AURKA, BAMBI, DPYSL4, ATP11B, E2F1, ATF4, B4GALT3, AKR1C1, ALG1, ATP2A3, AOC3, ASPH, ACTC1, ARNT, ALKBH8, ACO2, DHCR7, CHM, EGF, BRCA1, DAB2, ELK1, ADORA1, ALG10, CREB1, APP, AP1B1, BICD2, ALDH3A1, BMX, ATP6V1E1, CDC73, ASH2L, CCNB1, FOXO1, AR, CYP2D6, ASB6, CASP3, AKT3, ATP1A1, AGT, SLC35C1, ATF3, DVL1, ATP6V0C, AGPAT1, ALG3, COMMD3, AGTRAP, CA5A, AURKAIP1, CGN, CDC37, ACTN1, AURKB, ACP6, CDX2, BAG5, DENND4A, BBIP1, CACNA1C, CDK14, ALDH1A1, BRD4, ACTN2, DLG4, COL11A2, AKT1, ARHGEF2, CRNKL1, E4F1, CLU, ATP6V0A1, CYLD, EDN1
Column: CPT-118-1463-s002.xlsx-Table_S3-Unnamed_7

Genes (142): DNM3, ARAF, AK7, AP1G1, BMAL1, AP2S1, ACOT7, AR, CDA, ACP6, DDX23, CREBBP, BAG4, ATP1B1, COMMD4, BTK, CACNA2D2, CAPZA2, ALPL, C1orf35, E4F1, ATM, CCNK, ATP1A2, CTSA, DLGAP1, ARF6, ERAL1, ALG5, B3GALT4, CD55, EGFR, ALPP, CRTC2, ATP12A, CSNK1G2, AVPI1, CWC15, ELF1, ACTG1, CCR3, AKR1B10, CAPN1, BICD2, BRIP1, APOBEC3A, BCL6, ATP10A, BACH2, BCAR1, CDC20, CD44, LTAP1, B2M, DENND4C, CAV1, B4GALT3, ALG13, DENND1C, BRCA1, BIRC3, BET1, CALM1, BBS10, ACTN2, BMP10, C1orf167, CAMK1D, APP, ATIC, ATP7B, AKR1C1, ENC1, CSTF2, ATP6V1G1, ALDH3B2, AKR1C3, EGF, ESRRA, ARHGEF33, ALG11, SERPINE1, CSF1, ARHGEF2, ASB7, ACTR1B, CASZ1, BDNF, COL18A1, ACSM3, DHDDS, ALDH2, ATP1A1, ACSS3, ATP2B2, ASB2, BBS1, CHCHD3, AKT1, CASP3, CCR2, CLP1, ARPC5, EGR3, AP1S3, EPOR, GSE1, ETS2, DPYSL5, CEBPB, BMP4, ARHGEF3, FOXO4, AMPD1, AKR1E2, ACSBG1, ATP11C, BUB3, ARL2, CDK1, ATF2, BOP1, DNM1, CA8, ARNT, FOXJ1, ATP6V0A2, ALDH1A2, CREB3L4, AOC3, BMP2, ACADS, AHR, ACSM4, ATF3, AHSG, BCL2, CEBPA, CGN, DDX21, CAPZB, GABPA
Column: CPT-118-1463-s002.xlsx-Table_S3-Unnamed_8

Genes (137): ESRRA, DENND2C, CCR3, AP1M2, DENND5A, APP, ATP1A1, ATP2B2, EEF2, ACTN1, CSF1, ACADVL, ALDH3B2, FGF2, ELK1, CCDC86, BBS10, ALDH1A3, ATP11B, GABPB2, DCK, BAK1, ACSM1, APBB2, CD59, CASP1, CEBPA, CEBPB, DYNLL1, CDK2, ACSS1, BPTF, ACP6, CHCHD6, ATP2C1, CDC25A, AKT1, EGR2, EVA1A, DLGAP3, BMP6, ATF3, ALDH1B1, ACP3, C1orf210, CPS1, APOA1, CPA6, CALM1, CAV1, ALG5, CMPK1, BACH2, ARPC4, BCL6, ATP6V1F, C1D, CXCR1, ATP1A3, DNM3, ARHGEF2, BTRC, CCND3, CAPN1, AKR1C3, ARPC5, EDEM3, COMMD5, CGN, ALG13, ARAF, C1orf116, GADD45A, FADD, ALG10, CXorf38, ALPP, APH1A, STAT1, AP2S1, ATP1A4, BICD2, ATP1B3, GTF3A, E2F1, CTTNBP2NL, BAAT, EPOR, BCR, ASB9, BCAN, CLU, ATF4, LTAP1, FARP2, ARL6IP5, ALPL, CAMK1D, C1orf21, CRX, DVL1, ATP6V1H, ADAM15, BRCC3, ALG6, ATP1B1, FOXO4, CDK1, CACNB2, BGLAP, CAPZB, CPSF1, BMP2, EGF, BBS12, BTK, FYN, CUX1, ESR1, BAG5, ARNT, BACE1, EDN1, AR, CDKN1A, AFMID, CAMKK1, ARHGEF5, CCNT2, AKR7A2, CYB561D1, BUB1B, ATP6V0C, BRD4, ALDH2, AP4E1, CTNNBL1
Column: CPT-118-1463-s002.xlsx-Table_S3-Unnamed_9

Genes (135): DHCR7, ATP2B2, BBS4, CPSF2, ALG5, CACNB3, EFNA1, CCNA2, ASH2L, CAPN2, CWC25, FES, ATF4, AP1S1, CSNK1D, AP2M1, ESR2, ATP11C, CACNA1C, ANXA2R, CEBPA, APOB, EPOR, CDK2AP1, BCR, C4BPA, AP3S1, BCAR1, CAPZA2, DYNLL2, ATP4A, ATF3, BMAL1, ALG14, LTAP1, ATP1A4, GADD45GIP1, BUB3, AMT, CYP2E1, CCR4, ALG6, BDH1, BMP4, CLDN3, EEF2K, ESR1, ACSM3, ACTR1A, CNR1, CAPN1, CUX1, CDC73, ATXN3, FUCA1, BMP3, ATP7B, EFNB1, APP, CALM1, ALG8, ADORA1, AURKB, AKR1E2, CAMKK1, ARNT, TNF, ACAT1, CASP3, C1orf21, DNM1, CBFB, CCNB1, ALG12, DENND4C, ARHGEF2, CCNA1, CRIM1, ALAD, GNB2, CDC37, ATP1B1, ACSBG2, ATF2, AKR7A2, ATP6V0E1, BMP7, ALDH3A1, ACSS2, EGFR, CDK11A, CYP2D6, ALDH1L1, BCL2, CAPZB, CRAT, CEBPD, GABPA, CDK1, EGR2, ASNS, BBS12, FOXJ1, COMMD6, H3-3A, CYP1A2, E2F1, CP, ELK1, DLG2, FAM50A, ARL2, CDK2, AR, ETS2, ESRRA, FAM20A, CENPA, FOXO4, AMPD1, BIRC5, AGPAT1, CA10, AVPI1, CDA, GATA1, E4F1, BGLAP, CELF3, FDFT1, DVL1, BLK, ID3, CYP2A6, BST1
Column: CPT-118-1463-s002.xlsx-Table_S3-Unnamed_10

Genes (145): ELL, CCR5, CDK5RAP2, AGRN, DAB2, ESR1, AP4E1, CALCR, CASP3, ATF3, ARF1, EN1, ACSS1, ETS1, ATF6, ETS2, FOXJ1, CCNA1, ALDH1B1, BMP7, ATM, IL1B, CENPT, BCL2L1, FOXO4, BGN, CAND1, CDK4, BCR, DLG4, CREB1, CAMSAP2, EGF, ACLY, GTF2A1, CYP51A1, ACTR1B, DENND5B, CDK11B, APP, BNIP3L, CASP7, ALG5, BMPR1A, ARNT, ERCC6, AP1S3, CBL, CAPZB, ATP2A3, BMP4, CASQ2, CLINT1, ALPP, H2AC6, CDC37, CHEK1, B4GALNT2, GFM1, ALG2, ALDH1A3, CUL2, DNM3, CEBPB, CA6, GABPA, EDN1, LTAP1, BCKDHB, ERAL1, CYP2E1, GSE1, FAM20C, BDNF, CCNB1, E2F1, FCGR1A, GPAA1, CXCL8, ALDH3A2, F5, CRNKL1, CACNA1D, IFT38, ALG13, CAV1, CLDN4, GNAO1, ARPC5, ATP12A, CSF1, ATP1A1, GABPB2, BRCA1, CCNE1, CASZ1, DDOST, CNR2, CDKN1A, CSK, CDC14A, BMP8A, DBP, FDPS, AGPAT3, CNOT10, ARID1A, APOE, AOC3, BAAT, AP2S1, GPR84, FGF2, CALM1, ALG9, BCL2, AXIN1, ATP1B3, ATP1B1, AR, COMMD7, CACNA2D2, CDK1, CBX8, ACSS3, CCP110, FADD, BCAR1, BCAT2, BBS2, ATP7B, DVL1, BBS5, BMP2, DHRS3, ALDH1L2, ESRRA, CDX2, CACNG3, EBF2, BMX, BCL6, CEBPA, ATP6V1D, CARD11
Column: CPT-118-1463-s002.xlsx-Table_S3-Unnamed_11

Genes (142): C14orf180, CDC37, BCL9, EPS15L1, BBS4, ESR1, ARHGAP35, ALDH3B2, EGR4, CRTC2, EPHB1, GFM2, BMP2, ARF1, FOXO4, BAD, ADH6, CNIH3, CDC20, CYP3A43, COL17A1, APH1B, CD55, APP, CASZ1, CNTN4, BPNT1, ALG5, CALM1, CASQ2, ETS1, ARHGEF2, DHFR, H2BC26, ATP4A, FOXO1, CHTOP, AP2S1, CCNA2, ATP6V1E1, GTF2A2, CALM3, GNB1, COMMD9, FOXJ3, ELF2, ARRB1, FNTA, BBS7, DDX23, CDH1, CD38, ACSS2, CENPL, BNIP3, CCND1, CSK, ALDH2, CX3CL1, BCR, CDK5RAP2, CCAR2, CSF2, AK5, CACNB2, APRT, FYN, ELK1, BRCA1, ATP7B, GATA1, CCDC59, IFT38, CRKL, CD14, DYNLL1, CNN1, CD40LG, E2F1, CCNE2, ALDH6A1, CDC42, BMPR2, DDX41, CA8, ALG8, CDKN2C, ARX, ATP1B2, BMP6, CDC14A, DUSP19, ESR2, DBP, EGFR, ATP2B2, ATP1A3, CAV1, CCNK, ARNT, ATP1A4, GABPB2, CASP3, MAPK3, BGLAP, CSTF2, ATP6AP1, ATF3, CCDC22, FAM20C, AKT1, CCT2, EDEM3, BCL6, ALOX15, ARPC5, CNOT6, CEBPA, DCTN2, AGPAT1, CLEC2D, CENPA, ACOT4, CDC73, BACH2, DNAJC11, ETS2, IRF1, BMPR1A, CGN, CYB561D1, CELF3, CCNB1, ELL3, EGF, CACNA2D4, BAMBI, FCGR2A, CACNA1F, FGF2, CAD, ECT2
Column: CPT-118-1463-s002.xlsx-Table_S3-Unnamed_12

Genes (144): ALG6, MRPL1, FGF2, CRABP2, BAG1, BNIPL, ESRRA, CDC45, AOC3, MFN2, CXCL12, CLU, ELL, ALPI, ATP2C1, EPHX1, ARTN, BDNF, LTAP1, BIRC3, BMP7, H4C1, CASP9, CRAT, CTNNBL1, CDC37, APP, ALOX5, CEBPA, H2BC13, EPOR, ATP1B1, BHLHE41, H2AC6, CHD3, ATP6V1F, CACNG3, DHX16, CYFIP1, ATP1A4, ATF3, CDKN1A, CSNK2A1, ARNT, CASP3, ARPC4, CASZ1, CAMK2A, ALDH3A2, CREBBP, GAPVD1, CDH3, AKR1B1, ALG9, ATP6V0A2, CYP4A11, CACNA2D2, CEP78, ASS1, B3GALT6, DUSP22, CENPA, PGAM5, DTX4, E4F1, CCDC8, ATP1A1, AR, DLD, BBS9, ETV7, BMPR1B, ATP1B3, DYNLL1, CDC20, FLNA, ALG5, EGF, BCOR, DYNC2H1, ATP6V0C, GATA2, CNKSR1, EP300, BRCA1, BMP2, CERS2, GNB4, CDK1, FOXO4, CBL, BMP6, CCR4, C3, DBP, HOXA4, DDR1, CDC14A, CD28, CGN, CAV1, FHL1, CCND1, E2F1, GATA1, CDC73, FAM20C, CACNB2, APBB2, CCNB1, CANT1, CRCT1, ELK1, GHR, ERBB2, COPG2, AGPAT1, ACOT7, ALAS2, FES, GABPA, CLOCK, CASQ2, COPS2, BMP1, BRCC3, CLK3, GPR161, ARPC5, H3C4, ATP7B, CRX, CYP2E1, FOXF2, CD79B, CNTLN, DYNLL2, CALM3, CHP1, GNB2, FYN, DOK1, ACSS3, ADK
Column: CPT-118-1463-s002.xlsx-Table_S3-Unnamed_13

Genes (146): COPS3, CACNB2, HNF1A, CARM1, CROCC, BMPR1B, CDC6, CDX2, ATP1B1, FNBP1L, CEBPA, CACNB3, ALPL, FLOT1, BOP1, GNB1, ARF1, GABPB1, CHEK1, BMP8A, AGPAT3, CYP2E1, ADH4, CDK5R1, CAT, CD44, CREBBP, FOXJ1, B4GALT3, CUX1, ATP6V1G1, COMT, H3C7, CD8A, COL11A2, CDK2, GPLD1, HYLS1, ERBB4, ETFA, ARRB1, CALM3, DHCR24, CBFA2T2, CCT2, GATA1, ATP6AP1, H2AJ, CRKL, DHX38, CASP3, CHRM4, ATF3, DNAJC22, DVL1, CRK, FOXO4, ARRB2, ENTPD3, ESR1, GATA6, DUSP10, METTL25B, ATP1B4, DCHS2, ATP7B, EGF, CRTC2, BMPR2, CAMK2D, CWC15, DCTN1, CHRM1, CCDC120, FGF2, CDKN1A, INS, CASQ2, CCNF, LTAP1, CDK5RAP2, FOXA1, BRAF, AR, HOXA9, AMT, CEBPB, GNGT1, ASIP, F2R, GATA2, ARPC1B, GDI2, CES3, FSTL1, ATP6V0B, CACNA1F, DCAF13, AMPD1, ATP12A, CCND3, BRCA1, GSTP1, CDK1, CALM1, CEP131, ACOX3, COL23A1, HOMER2, ALDH3B2, DYNC2LI1, EGFR, EPHX1, CDK4, GNG11, CHD4, FAM20A, CERS3, B2M, CENPL, APH1A, ALDH1B1, PUS1, B3GALT4, CBFB, FCGR1A, EDN1, ALAS2, CRAT, E2F1, APP, DNM3, CCDC8, DNAJB6, ELL2, BMPR1A, BAG2, CYP4A11, ALPP, CCDC177, FHIT, BCL2L1, MRPL10, CD3G, CCND1, CCND2
Column: CPT-118-1463-s002.xlsx-Table_S3-Unnamed_14

Genes (141): FCGR2A, AMPD3, CCND2, DHX37, CDC7, DNA2, DBH, CCNK, D2HGDH, FOXO4, ESRRA, CENPF, DDX19B, GTF2A1, H3-3A, CCT5, ADH6, MYL6, EGR2, ATF4, BMP2, BCL6, CD14, DECR2, CD55, CCND3, GATA6, HSF1, CES4A, CCNA1, CDC25A, CEBPA, GATA1, CD46, H3C12, CACNB3, GATA2, CRAT, ATP6V0C, BRCA1, ESR2, CASP2, CSF1, CSF2RA, APP, CTSA, EDN1, SCAMP3, CREB1, H2AC19, ARPC4, CRTC2, B4GALT6, COPS4, CHEK1, CALM1, CCNE1, HPGD, ALDH6A1, BMP1, CALM3, ALDH2, DCTN2, FOXF2, BAG3, HENMT1, DNAH11, CEP135, ARNT, ANXA2R, CRX, ECT2, ACP6, CCND1, FLOT2, FGF2, DAB1, GGPS1, CLCN6, RBM19, ARF1, ALDH4A1, CWC22, GNG8, DHDDS, AR, MRPL12, COMMD10, COMT, E2F4, BMPR1B, BCAR1, CBL, EGFR, ATP6AP2, COL25A1, GNB2, EGR1, BET1, CDH6, CHUK, ETS2, DYNLRB2, CAMK2A, GATA3, CELSR2, IRAK1, INS, COG1, CCT3, ETFB, CDC37, AK5, GSK3B, IGSF11, EGF, ATP1B3, E2F1, CDK2, BRD4, CENPL, DNAJC6, GBA1, ALPP, GNAZ, ESD, CACNG3, AVPR1B, ATF3, DDIT3, ATP9A, GCM1, ATF1, FAM20C, ATP4A, ESR1, CDC34, ATP6V1H, GSTP1, CAPZA2, CCER1
Column: CPT-118-1463-s002.xlsx-Table_S3-Unnamed_15

Genes (154): BAAT, CALM3, DIS3, BUB1B, DCC, GSN, ETS2, LEF1, FCGR1A, GLI1, DHFR, CCT4, ATF3, HLA-DQA1, CLCN7, CEBPG, BRD4, GABPA, GNGT1, BCR, MRPL20, BTRC, COMMD2, GNG4, ALDH3B2, CACNG7, ATP6V0E1, CSF1R, INS, CD34, EEFSEC, E2F4, CCND1, CCND3, CDK19, BMP4, ATF4, CDKN1A, EGFR, CD46, AVPI1, EPHA1, ATP4A, CEBPB, HIF1A, AGPAT1, GCLM, CDK1, DCTN4, EDN1, CACNG1, EGF, INHBA, CDK2, GFI1, ATP7B, ARTN, E2F3, CSNK1D, CEBPD, B4GALT6, IRF7, BRCA1, ARRB1, CSF2RB, AR, FGF2, ATP6V0D1, COL11A2, FDFT1, BAG4, CHM, ELF2, H2AC18, DYNC1I1, ALDH3A2, H4C8, ALDH9A1, CAMK2B, BCAR1, FOXJ2, HNF1A, CBX3, E2F1, APP, CCNE1, CPAP, C4BPA, CREBBP, CYP2E1, ETV4, CSGALNACT2, ACP3, CACNA1C, DDX42, FXYD1, CLSPN, ESR2, VCL, CUX1, GTF3A, DUSP29, GLA, GAPDH, ALDH6A1, HPS1, DVL1, FOXO4, CTLA4, DECR2, CASP3, CDC14A, NRXN3, COMMD7, CENPL, ELK4, GATA3, HMGA1, EGR3, CGN, COG3, INPP5K, CES5A, AMT, CITED2, HSF2, B3GALT6, GTF2A2, H4C1, CTCFL, CDX2, EGR2, ARNT, AXIN1, ARPC1B, BET1L, CCT6B, CAPZB, FYN, ESRRA, COPS5, SHC1, KLHDC9, CREB1, CTDP1, CYP26A1, CROT, HRAS, CD44, FOXC1, DYNLL1, CD55, COL11A1, CEP164
Column: CPT-118-1463-s002.xlsx-Table_S3-Unnamed_16

Genes (155): CSK, EGR1, CDC37, GRB2, CDKN1A, CAV1, CELF3, ATP1B1, GABPB2, GNAZ, COG4, ALDH1A3, LAMTOR5, ATF3, DBH, NT5C3A, ATP6AP1, H4C2, H2BC26, ETV3, CITED4, ARHGEF2, CD55, ARPC4, FXYD2, CCNE2, ATP6V0D2, GNAI1, DHRS3, ETV7, DYNLL2, BGN, HNF4A, CDS2, CACNA1F, CYP26B1, BAG5, CEP250, E2F1, ALPL, GLB1, BIRC2, FKBP4, FPGS, CDK8, GSTP1, HDAC5, CACNG8, EFTUD2, ALDH6A1, LAT, TFB2M, FZD3, GTF2B, HLA-DQB1, NCOA3, AS3MT, ENPP2, FGF2, CA1, FCGR1A, CRTC2, CASP3, DHPS, CEBPA, CALM1, CUX1, ATP7B, ELMO3, H2AC4, GFI1, BMP6, FASN, ALPI, EPOR, CCT5, DYNLL1, CDC73, ATP6V1B1, CASP9, COMMD4, ACSBG1, ANPEP, CHAT, CD82, FYN, CSNK2A3, CDC25A, EFNA1, CTNNB1, CD28, IVNS1ABP, ETS2, H2AC19, BCAT1, BIRC3, B3GAT3, COL17A1, APRT, CACNA1C, EFNA5, CXCL8, E4F1, ALOX12, FOXO1, LEF1, ESR1, CENPL, CHEK1, COPS2, HPS4, CYFIP1, CSF1, ARF6, CDX2, CYP21A2, LTAP1, CDK2, ASS1, CHRM1, CCNA1, FNTA, HSF1, DDX5, GNGT2, BTRC, CHUK, EPHB1, IL10, EGF, BCKDHB, CYP2E1, FOXO4, MRPL24, CCT8, CNTNAP2, COL12A1, EBF2, HYCC2, IFNG, CAMK2D, EDN1, DYNC1I1, B3GAT2, HNF1A, DHCR24, BAAT, DUSP10, SHANK2, COPS6, DNM3, BAMBI, EMD, CBS, COL11A1
Column: CPT-118-1463-s002.xlsx-Table_S3-Unnamed_17

Genes (150): COL11A2, EGF, CATSPER1, ITGAL, MRPL27, CDH1, LTAP1, FXYD7, ALPL, CYP2C9, FOXO4, ATF4, ALDH7A1, CSNK2A1, HRAS, CUX1, H4C4, DUSP22, DHFR, B3GALT6, ATP6V0E1, HOXA4, CD40LG, IKBKE, DVL1, HFE, ERBB2, GATA4, DHRS3, BACH2, CACNB2, ENPP1, ESR2, ATF3, KIFAP3, CHCHD6, H4C16, CHST14, CD14, CAMK2A, LEP, H2AC8, CRTC2, DOLPP1, GNAI2, ENHO, ESR1, FOXA1, DYNC2H1, BMAL1, ATP6V1B2, DNAJC22, B4GALT3, E2F1, COL15A1, BAD, ATP6V1E1, LEF1, CSF3R, CEP131, IDI1, NT5E, CALD1, FCGR2A, EPOR, INS, CAV1, DEDD, CSNK1D, BLOC1S3, FGF2, GATA1, ESRRA, EIF1AX, CDK5RAP2, EGR2, PGAP1, CXADR, BPNT1, GTF2E1, CGN, BIRC3, CDK1, ALDH1B1, COL17A1, CTNNA1, GLB1L, EFNA5, GBA1, APP, GPR161, CEL, CACNG1, CTSH, B3GNT3, BMP2, CYP17A1, FOXO3, DNM3, CDKN1A, CDC42, BCL2L1, COL18A1, CEBPA, FZD5, STX1A, COPS8, GTF2A1, FGFR1, DHX15, DDX21, CA12, BPTF, ARRB1, CEP290, LMO3, CCT6A, GSDMA, COG7, BCAR1, GRAP2, CENPL, GABPB2, CD151, ACSBG2, CREB1, ELF2, CDCA8, CBX5, DYNLL2, GABPA, MAEL, CYP4A11, CUL2, IFNAR1, B3GALNT1, HNF4A, EIF4E, GLDC, DBP, COPS7A, COMMD7, COMT, CRAT, AMT, HDAC4, CDC25C, BCAT2, DAB2, TIMM17A
Column: CPT-118-1463-s002.xlsx-Table_S3-Unnamed_18

Genes (157): FGFR3, IKBKG, GAPDH, CYP11B2, EGF, CYP2D6, CXCL13, DNMT3B, PLXNA1, CALCA, CD44, CXCR2, NFIB, GTF2F1, GNS, CA13, IDI2, H4C6, ATM, CD40, ATP6V1F, CEP41, CYP19A1, H2BC3, B3GAT3, IGF1, BAD, GATA6, PNP, DUSP5, MEF2D, CTH, GATA1, COG8, COL16A1, ACSF3, ESRRA, ELF1, GGPS1, NEDD9, CHRM1, CCT6B, BDNF, BET1, HSPG2, DYNLL1, AOC3, CSF1, TRIP13, COL1A1, CDK4, CETP, C12orf43, DVL1, MOV10L1, HOMEZ, DNAJC6, GSN, CUL2, ATP6V0E2, ATP6V1B1, LAT, JUN, GSK3B, HEXIM1, DPAGT1, COL6A3, ENTPD8, MRPL28, LMNA, GTF2H5, ETV4, FZD6, CYP51A1, H4C12, EBF2, OSBPL5, ESR1, GNAO1, CRTC2, BCL2L1, BMP2, CLINT1, COPS7B, FOXO4, IFNGR1, RAB10, B4GALNT1, CCDC90B, FOXJ1, BMP3, COL24A1, F5, CACNG3, CDKN1A, DNAH11, EGR3, COMMD9, FGF2, DCLRE1B, GDI1, GMPR, CD40LG, ALPP, FOXF2, ELF2, C1GALT1, CALD1, CAMK2B, BAAT, BLOC1S4, ERBB4, ASAH1, EPHA7, HAP1, GNB2, GGT5, FGF3, INS, EDN1, GATA4, ARHGEF2, CDKAL1, CDC6, CDK2, FASN, EIF4A3, CALM1, BCHE, CHRNA3, COL10A1, ALDH2, GRK4, DHRS3, B3GALNT1, ATF3, B4GALT7, CTNNA2, DEK, BTK, CEP164, FOXA2, CREBBP, CUX1, EGR1, CDX2, GTF2A2, PIGS, GRIK1, CASC3, CEP135, CDCA5, CES3, DHX9, CCR10, GABPB2, COMT
Column: CPT-118-1463-s002.xlsx-Table_S3-Unnamed_19

Genes (155): GDI2, CUX1, CEP152, FFAR2, ELF2, CYP2E1, BLOC1S1, F8, CREBBP, INHBA, MPPE1, GNB2, GUSB, CDK1, EXOSC1, DOCK1, GTF2H3, H4C1, HERC2, B4GALT2, BRD4, COL11A1, BMP4, DECR2, PDGFB, KAT2B, GPD2, HOXA9, ATP6V1B2, ERG, CORO2A, IL6, MRPL30, CHRNB2, GSK3B, GSN, GRK5, FOXJ1, ETS2, EDN1, GATA1, GABPB1, RAB11A, B3GALT6, DNA2, BCL2L1, LDLR, CBFB, GTF2F2, B4GALT3, CCT7, E4F1, PLXNA2, GFPT2, COL18A1, KCNJ10, CCR4, COPS8, GRIN2D, CALM1, FGF2, HEXIM1, CES4A, EIF4E, E2F4, COMT, COL23A1, CLDN3, ETV7, CDC6, BDH1, CRTC2, CALM3, FLT3, COL7A1, FOXM1, CHEK1, DKK1, DNM3, FGF8, GLO1, JUN, IFT140, DYNLL2, CRTAC1, CDC37, CCND1, GNAS, ATP6V1D, CHSY1, FUCA1, CYP1A1, IL1B, BCKDHB, ATP6V1G1, COL8A2, CASQ2, IGF1, FRRS1, MFN2, HSF1, CUL7, MAD2L2, CALM2, CDKN1A, APOA1, GDI1, H4C12, CYP17A1, DCK, COL25A1, FXYD2, DCUN1D4, CUL3, DVL1, CD34, PLAUR, FCGR1A, ASS1, ALDH3A2, EGR2, CA2, EGF, ESR1, BTK, CASP3, CAMK2D, CDK4, FASLG, GNG4, FOXJ2, GATA6, EN1, FZD7, CLDN4, CDKN1B, CAMK2G, AMPD1, FBXO45, CENPA, IGFBP3, CEP72, RGS3, ESRRA, UFC1, FGF9, CTNNAL1, E2F1, ATIC, SLC5A1, C3, ACSL6, BDNF, ELK4, B3GALT2
Column: CPT-118-1463-s002.xlsx-Table_S3-Unnamed_20

Genes (149): GSTP1, GAPDH, TBCCD1, CBFA2T2, C1orf35, GADD45A, ATF3, HSD17B1, DHCR7, COL2A1, ATP6V1H, EDN1, CPT2, DNA2, RAB12, CBX4, MRPL34, CYP2C9, CDC7, CES5A, INS, CDC14A, LDLRAP1, LIN28A, F10, MPZL1, CYP2E1, CPNE6, FCGR2A, FBXW9, CCNH, ZBTB37, CENPF, BRD4, COL25A1, COL6A1, CUL4A, ATP6V1E1, APRT, DYNLRB1, BTK, BLVRB, GORASP2, MVD, BMP6, CACNA1C, CCT8, H4C8, ALDH6A1, IFT27, FOXM1, HSF2, FAM20A, FOXO4, CYP1A1, LDB1, IRS1, E4F1, CEBPB, FLT3LG, CLU, DHRS3, EFNB1, CEBPA, GMPR, BPGM, ELK1, CLSPN, CEP164, GPBAR1, BAAT, CD44, COPE, CDK6, CRTC2, CTNNB1, GNB1, PLEKHA6, CDK4, CUL9, HPGD, EXOSC4, GNAI2, EIF4G1, CRAT, TUBA4A, IRF1, IRAK4, GPX4, ACSS1, KAT2B, CUL5, HTR1D, CALM3, FGF2, EGFR, DVL1, FOXA1, CD28, CATSPER1, CASP3, IGFBP3, H2AC6, ELAVL2, HCN3, GPR37L1, EFHD2, CDH1, CETN2, ESRRA, GNAT2, CBL, GABPA, DOLK, EFNA1, FXYD2, FOXA2, CNKSR2, BLOC1S3, HLF, GMIP, H4C2, CAMK2D, ETS2, DRD1, FGFR1, EGR3, PLXNA3, HEXA, ATP6V1F, H2AC18, GATA1, BCR, B3GALT4, COL11A2, CSF1, DUSP10, MRPL15, CRKL, B4GALT3, COMT, GGT5, BCAN, EGF, CYP3A4, BECN1, CA3, CASQ2, EGR2
Column: CPT-118-1463-s002.xlsx-Table_S3-Unnamed_21

Paper: PMC12254003 (part 1 of 5)
